Paper: PMC7039998
Source: Rummagene, which extracts columns of genes from supplementary tables. Genes are given as human symbols even where the study used another organism, and not in the table's order.

Column: NIHMS1551577-supplement-5.xlsx-network_1_to_399_by_summed_abs-ens_tf
Caption: TFs and 21,862 target genes, explaining >2/3 of the variance in our expression dataset (**Table S5**)
Genes (541): AHR AIRE ALX1 ALX4 AR ARID3A ARID5B ARNT2 ARX ASCL2 ATF1 ATF2 ATF3 ATF6 ATF7 ATOH1 BACH1 BARHL1 BARHL2 BARX2 BATF BATF3 BCL11A BCL6 BCL6B BHLHA15 BHLHE22 BHLHE40 BHLHE41 BMAL1 BPTF BRCA1 BSX CBFB CDX1 CDX2 CEBPA CEBPB CEBPD CEBPE CEBPG CEBPZ CENPB CLOCK CPEB1 CREB1 CREB3 CREB3L1 CREB3L2 CREB5 CREM CRX CTCF CTCFL CUX1 CUX2 DBP DDIT3 DLX1 DLX3 DLX4 DLX5 DLX6 DMBX1 DPRX DRGX E2F1 E2F2 E2F3 E2F4 E2F5 E2F6 E2F7 E2F8 E4F1 EBF1 EGR1 EGR2 EGR3 EGR4 EHF ELF1 ELF2 ELF3 ELF5 ELK1 ELK3 ELK4 EMX1 EMX2 EN1 EN2 EOMES EPAS1 ERF ERG ESR1 ESR2 ESRRA ESRRB ESRRG ETS1 ETS2 ETV1 ETV2 ETV3 ETV4 ETV5 ETV6 ETV7 EVX1 EVX2 FEV FIGLA FLI1 FOS FOSB FOSL1 FOSL2 FOXA1 FOXA2 FOXA3 FOXB1 FOXC1 FOXC2 FOXD1 FOXD2 FOXF1 FOXG1 FOXH1 FOXI1 FOXJ2 FOXK1 FOXL1 FOXM1 FOXO1 FOXO3 FOXO4 FOXO6 FOXP2 FOXP3 FOXQ1 FUBP1 GABPA GABPB1 GATA1 GATA2 GATA3 GATA4 GATA5 GATA6 GBX1 GCM1 GCM2 GFI1 GFI1B GLI1 GLI2 GLI3 GLIS1 GLIS2 GLIS3 GMEB2 GRHL1 GSC GSX1 HAND1 HBP1 HES1 HES7 HESX1 HEY1 HEY2 HIC1 HIC2 HIF1A HINFP HIVEP1 HIVEP2 HLF HLTF HMBOX1 HMGA2 HMX2 HMX3 HNF1A HNF1B HNF4A HNF4G HOXA1 HOXA10 HOXA11 HOXA13 HOXA2 HOXA5 HOXA7 HOXA9 HOXB1 HOXB13 HOXB2 HOXB3 HOXB6 HOXB7 HOXB8 HOXC10 HOXC11 HOXC12 HOXC13 HOXC6 HOXC8 HOXD10 HOXD11 HOXD12 HOXD13 HOXD4 HOXD8 HOXD9 HSF1 HSF2 HSF4 IKZF1 INSM1 IRF1 IRF2 IRF3 IRF4 IRF5 IRF7 IRF8 IRF9 IRX2 IRX3 ISL2 ISX JDP2 JUN JUNB JUND KLF1 KLF12 KLF13 KLF14 KLF15 KLF16 KLF3 KLF4 KLF8 LBX2 LHX2 LHX4 LHX6 LHX8 LHX9 LMX1A LMX1B MAF MAFA MAFB MAFF MAFG MAFK MAX MAZ MBD2 MECOM MEF2A MEF2C MEF2D MEIS1 MEIS2 MEIS3 MEOX1 MEOX2 MESP1 MGA MITF MIXL1 MLX MLXIPL MNT MNX1 MSC MSX1 MTF1 MYBL1 MYBL2 MYC MYOD1 MYOG MZF1 NANOG NEUROD1 NEUROD2 NEUROG2 NFAT5 NFATC1 NFATC2 NFATC3 NFATC4 NFE2 NFE2L2 NFIA NFIC NFIL3 NFKB1 NFKB2 NFYA NFYB NFYC NHLH1 NKX2-1 NKX2-3 NKX2-8 NKX3-1 NKX3-2 NKX6-1 NOBOX NOTO NR1D1 NR1H2 NR1H4 NR1I2 NR1I3 NR2C1 NR2E1 NR2E3 NR2F1 NR2F2 NR2F6 NR3C1 NR3C2 NR4A1 NR4A2 NR4A3 NR5A1 NR5A2 NR6A1 NRF1 NRL OLIG1 OLIG2 OLIG3 ONECUT1 ONECUT2 ONECUT3 OTX1 OTX2 OVOL1 PAX1 PAX2 PAX3 PAX4 PAX5 PAX6 PAX7 PAX8 PBX1 PBX3 PDX1 PGR PHOX2A PHOX2B PITX1 PITX2 PITX3 PKNOX1 PKNOX2 PLAG1 PLAGL1 POU1F1 POU2F1 POU2F2 POU2F3 POU3F1 POU3F2 POU3F3 POU3F4 POU4F1 POU4F2 POU4F3 POU5F1 POU5F1B POU6F1 POU6F2 PPARA PPARD PPARG PRDM1 PRDM14 PRDM4 PROP1 PROX1 PURA RARA RARB RARG RAX RAX2 RBPJ REL RELA RELB RFX1 RFX2 RFX3 RFX4 RFX5 RHOXF1 RORA RORC RREB1 RUNX1 RUNX2 RUNX3 RXRA RXRB RXRG SCRT1 SCRT2 SHOX2 SMAD1 SMAD2 SMAD3 SMAD4 SMARCC1 SNAI1 SOX1 SOX11 SOX13 SOX17 SOX18 SOX2 SOX21 SOX3 SOX4 SOX5 SOX7 SOX8 SOX9 SP2 SP4 SPDEF SPI1 SPIB SPZ1 SREBF1 SREBF2 SRF SRY STAT1 STAT2 STAT3 STAT4 STAT5A STAT5B STAT6 TAL1 TBP TBR1 TBX1 TBX15 TBX19 TBX2 TBX20 TBX21 TBX3 TBX4 TBX5 TBXT TCF12 TCF3 TCF4 TCF7 TCF7L1 TCF7L2 TEAD1 TEAD3 TEAD4 TEF TFAP2A TFAP2B TFAP2C TFAP2D TFAP4 TFDP1 TFE3 TFEB TGIF1 TGIF2 THAP1 THRA THRB TLX1 TP53 TP63 TP73 TWIST1 USF1 USF2 VAX1 VAX2 VDR VENTX VSX1 VSX2 WT1 XBP1 YY1 YY2 ZBTB18 ZBTB33 ZBTB4 ZBTB49 ZBTB6 ZBTB7A ZBTB7B ZEB1 ZFHX3 ZIC1 ZIC3 ZIC4 ZKSCAN1 ZKSCAN3 ZNF143 ZNF148 ZNF219 ZNF232 ZNF282 ZNF333 ZNF384 ZNF410 ZNF423 ZNF524 ZNF589 ZNF639 ZNF652 ZNF713 ZNF740 ZNF784 ZSCAN16 ZSCAN4

Column: NIHMS1551577-supplement-5.xlsx-network_1_to_399_by_summed_abs-regulator
Caption: TFs and 21,862 target genes, explaining >2/3 of the variance in our expression dataset (**Table S5**)
Genes (543): AHR AIRE ALX1 ALX4 AR ARID3A ARID5B ARNT2 ARX ASCL2 ATF1 ATF2 ATF3 ATF6 ATF7 ATOH1 BACH1 BARHL1 BARHL2 BARX2 BATF BATF3 BCL11A BCL6 BCL6B BHLHA15 BHLHE22 BHLHE40 BHLHE41 BMAL1 BPTF BRCA1 BSX CBFB CDX1 CDX2 CEBPA CEBPB CEBPD CEBPE CEBPG CEBPZ CENPB CLOCK CPEB1 CREB1 CREB3 CREB3L1 CREB3L2 CREB5 CREM CRX CTCF CTCFL CUX1 CUX2 DBP DDIT3 DLX1 DLX3 DLX4 DLX5 DLX6 DMBX1 DPRX DRGX E2F1 E2F2 E2F3 E2F4 E2F5 E2F6 E2F7 E2F8 E4F1 EBF1 EGR1 EGR2 EGR3 EGR4 EHF ELF1 ELF2 ELF3 ELF5 ELK1 ELK3 ELK4 EMX1 EMX2 EN1 EN2 EOMES EPAS1 ERF ERG ESR1 ESR2 ESRRA ESRRB ESRRG ETS1 ETS2 ETV1 ETV2 ETV3 ETV4 ETV5 ETV6 ETV7 EVX1 EVX2 FEV FIGLA FLI1 FOS FOSB FOSL1 FOSL2 FOXA1 FOXA2 FOXA3 FOXB1 FOXC1 FOXC2 FOXD1 FOXD2 FOXF1 FOXG1 FOXH1 FOXI1 FOXJ2 FOXK1 FOXL1 FOXM1 FOXO1 FOXO3 FOXO4 FOXO6 FOXP2 FOXP3 FOXQ1 FUBP1 GABPA GABPB1 GATA1 GATA2 GATA3 GATA4 GATA5 GATA6 GBX1 GCM1 GCM2 GFI1 GFI1B GLI1 GLI2 GLI3 GLIS1 GLIS2 GLIS3 GMEB2 GRHL1 GSC GSX1 HAND1 HBP1 HES1 HES7 HESX1 HEY1 HEY2 HIC1 HIC2 HIF1A HINFP HIVEP1 HIVEP2 HLF HLTF HMBOX1 HMGA2 HMX2 HMX3 HNF1A HNF1B HNF4A HNF4G HOMEZ HOXA1 HOXA10 HOXA11 HOXA13 HOXA2 HOXA5 HOXA7 HOXA9 HOXB1 HOXB13 HOXB2 HOXB3 HOXB6 HOXB7 HOXB8 HOXC10 HOXC11 HOXC12 HOXC13 HOXC6 HOXC8 HOXD10 HOXD11 HOXD12 HOXD13 HOXD4 HOXD8 HOXD9 HSF1 HSF2 HSF4 IKZF1 INSM1 IRF1 IRF2 IRF3 IRF4 IRF5 IRF7 IRF8 IRF9 IRX2 IRX3 ISL2 ISX JDP2 JUN JUNB JUND KLF1 KLF12 KLF13 KLF14 KLF15 KLF16 KLF3 KLF4 KLF8 LBX2 LHX2 LHX4 LHX6 LHX8 LHX9 LMX1A LMX1B MAF MAFA MAFB MAFF MAFG MAFK MAX MAZ MBD2 MECOM MEF2A MEF2B MEF2C MEF2D MEIS1 MEIS2 MEIS3 MEOX1 MEOX2 MESP1 MGA MITF MIXL1 MLX MLXIPL MNT MNX1 MSC MSX1 MTF1 MYBL1 MYBL2 MYC MYOD1 MYOG MZF1 NANOG NEUROD1 NEUROD2 NEUROG2 NFAT5 NFATC1 NFATC2 NFATC3 NFATC4 NFE2 NFE2L2 NFIA NFIC NFIL3 NFKB1 NFKB2 NFYA NFYB NFYC NHLH1 NKX2-1 NKX2-3 NKX2-8 NKX3-1 NKX3-2 NKX6-1 NOBOX NOTO NR1D1 NR1H2 NR1H4 NR1I2 NR1I3 NR2C1 NR2E1 NR2E3 NR2F1 NR2F2 NR2F6 NR3C1 NR3C2 NR4A1 NR4A2 NR4A3 NR5A1 NR5A2 NR6A1 NRF1 NRL OLIG1 OLIG2 OLIG3 ONECUT1 ONECUT2 ONECUT3 OTX1 OTX2 OVOL1 PAX1 PAX2 PAX3 PAX4 PAX5 PAX6 PAX7 PAX8 PBX1 PBX3 PDX1 PGR PHOX2A PHOX2B PITX1 PITX2 PITX3 PKNOX1 PKNOX2 PLAG1 PLAGL1 POU1F1 POU2F1 POU2F2 POU2F3 POU3F1 POU3F2 POU3F3 POU3F4 POU4F1 POU4F2 POU4F3 POU5F1 POU5F1B POU6F1 POU6F2 PPARA PPARD PPARG PRDM1 PRDM14 PRDM4 PROP1 PROX1 PURA RARA RARB RARG RAX RAX2 RBPJ REL RELA RELB RFX1 RFX2 RFX3 RFX4 RFX5 RHOXF1 RORA RORC RREB1 RUNX1 RUNX2 RUNX3 RXRA RXRB RXRG SCRT1 SCRT2 SHOX2 SMAD1 SMAD2 SMAD3 SMAD4 SMARCC1 SNAI1 SOX1 SOX11 SOX13 SOX17 SOX18 SOX2 SOX21 SOX3 SOX4 SOX5 SOX7 SOX8 SOX9 SP2 SP4 SPDEF SPI1 SPIB SPZ1 SREBF1 SREBF2 SRF SRY STAT1 STAT2 STAT3 STAT4 STAT5A STAT5B STAT6 TAL1 TBP TBR1 TBX1 TBX15 TBX19 TBX2 TBX20 TBX21 TBX3 TBX4 TBX5 TBXT TCF12 TCF3 TCF4 TCF7 TCF7L1 TCF7L2 TEAD1 TEAD3 TEAD4 TEF TFAP2A TFAP2B TFAP2C TFAP2D TFAP4 TFDP1 TFE3 TFEB TGIF1 TGIF2 THAP1 THRA THRB TLX1 TP53 TP63 TP73 TWIST1 USF1 USF2 VAX1 VAX2 VDR VENTX VSX1 VSX2 WT1 XBP1 YY1 YY2 ZBTB18 ZBTB33 ZBTB4 ZBTB49 ZBTB6 ZBTB7A ZBTB7B ZEB1 ZFHX3 ZIC1 ZIC3 ZIC4 ZKSCAN1 ZKSCAN3 ZNF143 ZNF148 ZNF219 ZNF232 ZNF282 ZNF333 ZNF384 ZNF410 ZNF423 ZNF524 ZNF589 ZNF639 ZNF652 ZNF713 ZNF740 ZNF784 ZSCAN16 ZSCAN4
